Paper: PMC11336591
Gene lists read by software from the paper's tables and supplementary files (Rummagene). Names were converted to human gene symbols, whatever the organism studied; row order is not kept.

Column: mmc1.xlsx-Loc14_SwissTargetPrediction-Unnamed_1
Genes (85): ABCB1, ABCG2, ADORA2A, ADRA1A, ADRA1B, ADRA1D, ADRA2A, ADRA2B, BAZ2A, BAZ2B, BRD2, BRD3, BRD4, CAPN1, CASP3, CASP7, CDK1, CECR2, CHRM1, CHRM2, CHRM4, CNR1, CNR2, CYP11B1, CYP11B2, CYP19A1, DRD3, DRD4, DYRK1A, ELANE, EPHX2, F2, FAP, FOLH1, GPR18, GRK5, GRM1, GRM5, HCRTR1, HCRTR2, HRH3, HRH4, HSD11B1, HTR1A, HTR2C, HTR3A, HTR4, HTR6, HTR7, KCNA3, KCNA5, KCNH2, LSS, MALT1, MAOB, MAPK14, MMP13, MMP3, MTNR1A, MTNR1B, OPRM1, P2RX7, P2RY12, PARP1, PDE10A, PDE4A, PDE4B, PDE4C, PDE4D, PIK3CA, PREP, PRKDC, PTGS1, PTGS2, SCN9A, SIGMAR1, SLC6A4, SMO, SRD5A1, SRD5A2, TACR1, TACR3, TGFBR1, THRB, TSPO

Column: mmc3.xlsx-overlapping_genes-HTR6
Genes (80): ABCB1, ABCG2, ADORA2A, ADRA1A, ADRA1B, ADRA1D, ADRA2A, ADRA2B, BAZ2A, BAZ2B, BRD2, BRD3, CAPN1, CASP3, CASP7, CDK1, CECR2, CHRM1, CHRM2, CHRM4, CNR1, CNR2, CYP11B1, CYP19A1, DRD3, DRD4, DYRK1A, EPHX2, F2, FAP, FOLH1, GRK5, GRM1, GRM5, HCRTR1, HCRTR2, HRH3, HRH4, HSD11B1, HTR1A, HTR2C, HTR3A, HTR4, HTR7, KCNA3, KCNA5, KCNH2, LSS, MALT1, MAOB, MAPK14, MMP13, MMP3, MTNR1A, MTNR1B, OPRM1, P2RX7, P2RY12, PARP1, PDE10A, PDE4A, PDE4B, PDE4C, PDE4D, PIK3CA, PREP, PRKDC, PTGS1, PTGS2, SCN9A, SIGMAR1, SLC6A4, SMO, SRD5A1, SRD5A2, TACR1, TACR3, TGFBR1, THRB, TSPO
